Paper: PMC6187971
Gene lists read by software from the paper's tables and supplementary files (Rummagene). Names were converted to human gene symbols, whatever the organism studied; row order is not kept.

Column: fonc-08-00398.nxml--GeneSymbol
Caption: PCR results indicate that the circular form was amplified using the divergent primers (Figure **1**)  16 differently expressed circRNAs in the oral squamous cell carcinomaSPATA6ORC4CUL3FANCLMBFBLN1EBF1RMND5APHC3KRT6CMBOAT2PHIPRNF13FAM126ASPPL2A
Genes (15): CUL3, EBF1, FANCL, FBLN1, HYCC1, KRT6C, MB, MBOAT2, ORC4, PHC3, PHIP, RMND5A, RNF13, SPATA6, SPPL2A
